Paper: PMC6186121
Gene lists read by software from the paper's tables and supplementary files (Rummagene). Names were converted to human gene symbols, whatever the organism studied; row order is not kept.

Column: 40425_2018_403_MOESM3_ESM.docx-0-RTK_RAS_PI3K
Caption: A total of 20 patients (age, 46–79 years; median, 67 years; men, 1**3**)  Table S3. Detailed clinical characteristics and immune cell data. (DOCX 21 kb)
Genes (6): ERBB2, FGFR2, KRAS, MET, PIK3CA, STK11

Column: 40425_2018_403_MOESM1_ESM.docx-0-Hotspot_genes
Caption: to detect gene mutations, copy number variants and fusions across multiple genes (Additional file **1**)  Table S1. Gene list of the Oncomine™ Cancer Research Panel (OCP143). (DOCX 18 kb)
Genes (72): ABL1, AKT1, ALK, AR, ARAF, BRAF, BTK, CBL, CDK4, CHEK2, CSF1R, CTNNB1, DDR2, EGFR, ERBB2, ERBB3, ERBB4, ESR1, EZH2, FGFR1, FGFR2, FGFR3, FLT3, FOXL2, GATA2, GNA11, GNAQ, GNAS, HNF1A, HRAS, IDH1, IDH2, IFITM1, IFITM3, JAK1, JAK2, JAK3, KDR, KIT, KNSTRN, KRAS, MAGOH, MAP2K1, MAP2K2, MAPK1, MAX, MED12, MET, MLH1, MPL, MTOR, MYD88, NFE2L2, NPM1, NRAS, PAX5, PDGFRA, PIK3CA, PPP2R1A, PTPN11, RAC1, RAF1, RET, RHEB, RHOA, SF3B1, SMO, SPOP, SRC, STAT3, U2AF1, XPO1

Column: 40425_2018_403_MOESM1_ESM.docx-0-Full-length_genes
Caption: to detect gene mutations, copy number variants and fusions across multiple genes (Additional file **1**)  Table S1. Gene list of the Oncomine™ Cancer Research Panel (OCP143). (DOCX 18 kb)
Genes (26): APC, ATM, BAP1, BRCA1, BRCA2, CDH1, CDKN2A, FBXW7, GATA3, MSH2, NF1, NF2, NOTCH1, PIK3R1, PTCH1, PTEN, RB1, SMAD4, SMARCB1, STK11, TET2, TP53, TSC1, TSC2, VHL, WT1

Column: 40425_2018_403_MOESM1_ESM.docx-0-Copy_number_genes
Caption: to detect gene mutations, copy number variants and fusions across multiple genes (Additional file **1**)  Table S1. Gene list of the Oncomine™ Cancer Research Panel (OCP143). (DOCX 18 kb)
Genes (48): ACVRL1, AKT1, APEX1, AR, ATP11B, BCL2L1, BCL9, BIRC2, BIRC3, CCND1, CCNE1, CD274, CD44, CDK4, CDK6, CSNK2A1, DCUN1D1, EGFR, ERBB2, FGFR1, FGFR2, FGFR3, FGFR4, FLT3, GAS6, IGF1R, IL6, KIT, KRAS, MCL1, MDM2, MDM4, MET, MYC, MYCL, MYCN, MYO18A, NKX2-1, NKX2-8, PDCD1LG2, PDGFRA, PIK3CA, PNP, PPARG, RPS6KB1, SOX2, TERT, ZNF217

Column: 40425_2018_403_MOESM1_ESM.docx-0-Gene_fusions_inter-_and_intragenic
Caption: to detect gene mutations, copy number variants and fusions across multiple genes (Additional file **1**)  Table S1. Gene list of the Oncomine™ Cancer Research Panel (OCP143). (DOCX 18 kb)
Genes (21): ABL1, AKT3, ALK, AXL, BRAF, CDK4, ERBB2, ERG, ETV1, ETV4, ETV5, FGFR1, FGFR2, FGFR3, NTRK1, NTRK3, PDGFRA, PPARG, RAF1, RET, ROS1
